Paper: PMC6035321
Gene lists read by software from the paper's tables and supplementary files (Rummagene). Names were converted to human gene symbols, whatever the organism studied; row order is not kept.

Column: main.nxml--Unnamed_0
Genes (11): ATP5PF F10 F11 F12 F2 F3 F5 F7 F8 F9 MAMLD1
